Paper: PMC5102030
Gene lists read by software from the paper's tables and supplementary files (Rummagene). Names were converted to human gene symbols, whatever the organism studied; row order is not kept.

Column: celldisc201640-s2.xls-Sheet4-Supplementary_Table_S4_siRNA_pool_library_for_screening_E3_ligase_s_responsible_for_Ubl4A-GFP_degradation
Caption: respectively, indicative of increased protein abundance in HUWE1 null cells compared with control cells (**Supplementary Table S1**)  Click here for additional data file
Genes (20): LTN1, UBR2, HUWE1, UBR1, STUB1, UBE4B, AMFR, ZNF598, VCP, CNOT4, UBR3, DNAJB1, MARCHF6, RNF5, RNF126, GET3, RNF139, UFD1, SYVN1, UBE4A
